Gene lists read by software from the paper's tables and supplementary files (Rummagene). Names were converted to human gene symbols, whatever the organism studied; row order is not kept.

Genes (68): ACAA1, ACAT1, ACOT7, ACTN4, ANXA6, AP1B1, APOA4, APOE, BID, BLMH, C6orf58, CLIC1, COQ8A, CRYAB, CSN2, CSPG4, CSRP1, CTBP1, DDAH2, DDX1, DECR1, DHRS4, EFHD2, ETFA, FABP1, GAK, GGT1, GMFB, HADHA, HINT1, HSPB1, IDH3A, JPH2, KIF5B, LDHB, MAP1A, MAST1, MCAM, MPDZ, MYH3, MYH8, NCKAP1, NEFL, NPM1, NUCB2, OLA1, PAK2, PALM, PDE2A, PDIA3, PRSS3, PSPC1, RAN, RGN, RTN2, SARNP, SCN2A, SDHA, SERPINA10, SMG7, SPAG1, SUGP1, TIMM21, TRDN, TTPA, UQCRC1, VAC14, VAPB
Column: v1.xml-TABLE_3-Protein

Paper: PMC13576747
